Paper: PMC5748207
Source: Rummagene, which extracts columns of genes from supplementary tables. Genes are given as human symbols even where the study used another organism, and not in the table's order.

Column: pnas.1714640114.sd02.xlsx-Gene-Targets-Target
Caption: designing all gRNAs targeting the indicated regions or using the gRNAs from previous studies (**Dataset S2**)
Genes (23): ADA, ALB, ALCAM, B2M, CCR5, CEP290, CFTR, COL7A1, CXCR4, CYBB, DMD, F9, FAH, FANCC, HBB, HLA-A, IL2RG, PCSK9, PDCD1, PSIP1, SERPINA1, SLC35B2, TPST2

Column: pnas.201714640.nxml--Gene_virus
Caption: therapeutic targets based on literature mining for loci previously targeted by CRISPR-Cas9 for therapy (**Table 1**)  Summary of therapeutically implicated lociGeneALCAMBCL11AB2MCCR5CEP290CXCR4HLA-APCSK9PDCD1PSIP1TPST2TRAC,TRBC1, TRBC2SLC35B2ADAALBCFTRCOL7A1CYBBDMDFANCCF9FAHHBBIL2RGSERPINA1VirusCytomegalovirusEpstein bar virusHepatitis B virusHerpes simplex virus type 1HIV-1Human papilloma virusJC virus
Genes (24): ADA, ALB, ALCAM, B2M, BCL11A, CCR5, CEP290, CFTR, COL7A1, CXCR4, CYBB, DMD, F9, FAH, FANCC, HBB, HLA-A, IL2RG, PCSK9, PDCD1, PSIP1, SERPINA1, SLC35B2, TPST2
